Paper: PMC4111730
Source: Rummagene, which extracts columns of genes from supplementary tables. Genes are given as human symbols even where the study used another organism, and not in the table's order.

Column: rna-10-1017-s01.pdf-1-MYO3A
Caption: quantified by flow cytometry, which revealed a 7% increase in proliferation of HEK-miR-155 cells (**Fig. S1**)
Genes (49): VPS39, CACNA1G, SLC8A3, LCMT2, HOXA5, CHRDL1, KCNQ1, WNT9A, MYO5B, SYTL4, CUL9, ESRRG, UBR1, NACAD, MMP11, STARD9, SOX6, SPINT2, TENM1, SLIT2, JAG1, PRKG2, SNPH, KDF1, RGP1, CCNDBP1, DDIT4L, FOXF1, LGALS1, ATRNL1, PRRX1, AIFM2, RPS6KA5, DMRT3, EFNB3, SERPING1, BMF, NMU, SNAP91, EPHB6, CELF2, GALC, SMOC2, APH1B, RYR2, TTBK2, HSPB1, RAI2, DNAH11

Column: rna-10-1017-s01.pdf-1-GPRIN3
Caption: quantified by flow cytometry, which revealed a 7% increase in proliferation of HEK-miR-155 cells (**Fig. S1**)
Genes (48): KHDRBS3, CACYBP, TEX15, IL12RB2, DSCC1, EGLN3, MMP2, ETV5, UTP23, PPID, BCL6B, CEP15, HSPE1, SEH1L, ADA, TBC1D31, NEIL2, ZNF586, SLC11A1, PCDH19, POP1, GABRD, THEM4, RASGEF1A, TRIB1, FBXO32, PDZRN3, FAM91A1, TESC, EFR3A, NRG2, NIP7, TMEM145, TNFRSF10D, CAMKV, CHRAC1, TMA16, MT1X, CYRIB, PALM2AKAP2, TAP2, ZNF44, CYC1, WT1, PYCR3, TRIM71, ETV4, CHRNA4

Column: rna-10-1017-s01.pdf-2-OSBPL7
Caption: quantified by flow cytometry, which revealed a 7% increase in proliferation of HEK-miR-155 cells (**Fig. S1**)
Genes (24): PLCL1, CDAN1, TTC9, CLVS2, BEX2, PDE10A, AS3MT, SLC27A6, NME5, MNS1, MAPDA, PARD3B, GCA, TRIM23, TMEM62, SPTAN1, PTGFR, ANKRD1, TMEM87A, YPEL5, CXCL16, GPRC5C, LPL, MBP

Column: rna-10-1017-s01.pdf-2-SQLE
Caption: quantified by flow cytometry, which revealed a 7% increase in proliferation of HEK-miR-155 cells (**Fig. S1**)
Genes (24): TOP1MT, ZNF121, C1QBP, NCS1, ZC3H15, PRR5L, EPHA8, TRPS1, OR2V2, LYAR, ADAT2, CCT6A, RIDA, FBXO41, PLCD3, ZNF528, SLC24A4, INSYN2A, PRPS2, GCLM, ASAP1, NFASC, ANKRD34A, RBFOX3

Column: rna-10-1017-s01.pdf-3-LRP1
Caption: quantified by flow cytometry, which revealed a 7% increase in proliferation of HEK-miR-155 cells (**Fig. S1**)
Genes (23): LGALS3, G0S2, PLXNA3, PATJ, TP53INP1, ZSCAN29, LRRTM4, ITGB4, APOBEC3B, LSR, POR, MTMR11, EPSTI1, SORT1, BEND5, TMSB4X, PGPEP1, STARD8, AHRR, BASP1, LYPD6, FBXO27, GANC

Column: rna-10-1017-s01.pdf-4-EDNRB
Caption: quantified by flow cytometry, which revealed a 7% increase in proliferation of HEK-miR-155 cells (**Fig. S1**)
Genes (49): RAPGEF2, HMCN1, OTX2, HOXA6, SPTB, FREM2, TRIM36, SECTM1, IFI27L2, CDHR1, CYP1B1, FRAS1, BRWD3, TMEM86A, ZNF652, SLC44A5, GSN, LAMB2, SLITRK5, PLD5, MIXL1, EFEMP2, SNAP23, IGSF11, TCP11L2, MFSD6, DTX1, TMTC2, ABHD1, LYST, ADGRG6, GAB3, KCNA6, DKK3, KCTD12, HES1, OTULINL, CACNA2D3, NR3C2, GARIN5A, PVALB, TSLP, LRRC57, FGF9, IQGAP1, COL4A4, SLC38A4, ATP6V1G1, SLC22A23

Column: rna-10-1017-s01.pdf-5-HSPB8
Caption: quantified by flow cytometry, which revealed a 7% increase in proliferation of HEK-miR-155 cells (**Fig. S1**)
Genes (49): ZNF513, GFI1, PCDH1, PLAT, CA8, MCOLN3, MAP7, LMOD1, CXCL12, KRABD2, PPP1R9A, AHR, KIF1A, ITGA8, BACH1, L3MBTL4, CAMK4, ISM1, WBP1L, NMNAT2, NPY1R, SLAIN1, SYT1, SLC46A3, HDX, QPCT, BRME1, CXCR4, LRRN2, LONRF2, PROX1, MAP6, SCN1B, MAN1C1, SLC16A5, IGFBPL1, PINK1, GPX3, KCNK13, ADAMTS15, KLHL32, TUBGCP4, SLC13A4, FSTL1, JARID2, GUCY1A2, FOXQ1, ANTXR2, TM7SF2

Column: rna-10-1017-s01.pdf-6-TMEM132E
Caption: quantified by flow cytometry, which revealed a 7% increase in proliferation of HEK-miR-155 cells (**Fig. S1**)
Genes (49): RPRM, ACVR1C, ZFP36, MXD1, BOK, PRDM8, ARHGEF17, PLEKHA7, MIDN, WSCD1, DCHS1, DMRTA2, RPH3AL, IQGAP3, MCTP1, FAM131A, TMSB15A, SLC2A10, NPR1, DLK2, KCNS3, APOLD1, S1PR1, LDLRAD4, GPM6A, THRB, RIPPLY3, SLFN5, KDM5B, PLXNA4, DPY19L1, OCLN, TDRP, CFHR3, CLSTN2, MOB3C, PIK3CD, NPFFR2, BRSK1, TTLL7, FCGRT, ABAT, RFX6, ABCA3, MYO7A, TAPT1, TAP1, VGLL2, ANG

Column: rna-10-1017-s01.pdf-7-HAUS2
Caption: quantified by flow cytometry, which revealed a 7% increase in proliferation of HEK-miR-155 cells (**Fig. S1**)
Genes (40): MT1F, ZSWIM8, NUDT14, TMEM200C, ZNF467, ARHGAP33, TCN2, RIMS1, KCNT2, PTPRO, RAB9B, LSAMP, HS6ST3, FGF12, GMCL1, SPOCK3, DDAH2, ATOSB, TMT1A, SLC35F1, ATXN1L, PARD6A, EPPK1, RET, CAV1, GFRA1, LGR5, C2orf72, PAK3, TP73, GALNT3, PRKCH, DTX3L, LHX9, CHSY3, MICB, PRR16, HOXA4, HOXA3, PCDHGC4

Column: rna-10-1017-s01.pdf-9-TMEM62
Caption: quantified by flow cytometry, which revealed a 7% increase in proliferation of HEK-miR-155 cells (**Fig. S1**)
Genes (48): LCMT2, CELF2, SLC35F3, THRB, LONRF2, NKAIN2, MCOLN3, MAP7, PRRX1, B3GALT1, CALCOCO1, APOBEC3B, NPY1R, ST8SIA4, OCLN, FSTL1, TMEM87A, HIP1, CLVS2, STXBP5L, SPINT2, MAPDA, SNAP91, TUBGCP4, GPRC5C, KCTD12, TENM1, DCHS1, PDE10A, FREM2, TTLL7, BEX2, HOXA5, RAB9B, CACNA1G, LMO7, RYR2, OTX2, LAMB2, ADGRG6, SLC16A5, IQGAP3, SPEN, G0S2, MBP, SLITRK5, EFEMP2, SNAP23

Column: rna-10-1017-s01.pdf-9-TBC1D14
Caption: quantified by flow cytometry, which revealed a 7% increase in proliferation of HEK-miR-155 cells (**Fig. S1**)
Genes (49): DET1, HOMEZ, ETV4, COPS2, ARRDC2, GLRX5, TRIP13, PLCD3, SLC11A1, TATDN1, TRIM32, MT1X, ATP1A3, PFN2, AGO2, ADISSP, ADA, NCS1, KHDRBS3, FAM216A, TADA2B, DHRS2, ETV1, UAP1, TATDN3, MRPL13, STAP2, METTL21A, LIPT1, EXT1, CYC1, CHRAC1, ZNF586, DCK, BCL6B, DSCC1, EID2, EEF1E1, ARSJ, IER5, GFUS, EPHA8, PYCR3, SLIRP, HSPE1, CACYBP, SPRY1, MYCL, FBXO32

Column: rna-10-1017-s01.pdf-10-RAI2
Caption: quantified by flow cytometry, which revealed a 7% increase in proliferation of HEK-miR-155 cells (**Fig. S1**)
Genes (49): HOXA6, HOXA3, FRAS1, CDHR1, FAT3, NES, IRS4, MNS1, TMSB15A, ATP9A, MCTP1, CXCL16, CA8, CXCL12, DNAH11, EPHB6, SYT1, AHR, LGR5, FOSL2, PTH1R, PARP9, SRRM2, HOXA4, TCIM, MOB3C, LRRN2, ANKRD1, BRINP3, CAMK4, PLEKHB1, NR3C2, ADAMTSL3, DGKA, RETREG1, PLD5, LPL, KCNT2, HSBP1L1, CREBBP, CUL9, DUSP10, TENM4, LYPD6, PRKG2, ARHGEF17, MFSD6, BRSK1, LGALS1

Column: rna-10-1017-s01.pdf-10-FXN
Caption: quantified by flow cytometry, which revealed a 7% increase in proliferation of HEK-miR-155 cells (**Fig. S1**)
Genes (48): KLRG2, SPRTN, PDZRN3, DUSP14, UBE2V2, ANAPC5, UROS, EFNA3, IMPDH1, TOGARAM2, CHAC2, ATP6V1E2, GABRD, SRD5A3, SYNPO, GPRIN3, TPRKB, CHRNA4, MARS2, CHCHD7, NDUFA8, NDUFC1, NRARP, APRT, MRPS12, RGS3, GNG4, ZFP36, CKMT1A, GAL, FBXO9, MMP2, PSMB10, UQCRFS1, PANK1, RIDA, MRPS18C, ABCE1, CDC42EP4, EPOP, ELOVL6, CEP15, NDUFAF2, TCF7L2, NELL1, CEBPB, PRPS2, EXOSC4

Column: rna-10-1017-s01.pdf-11-PLEKHA7
Caption: quantified by flow cytometry, which revealed a 7% increase in proliferation of HEK-miR-155 cells (**Fig. S1**)
Genes (49): PPP1R15A, SEMA6A, MXD1, ISM1, QPCT, HES1, SIPA1L2, EP300, BCOR, CCDC191, ATOSA, CLSTN2, KIF13B, CEP295, SMARCA1, HAUS2, TTC9, ITGA8, AS3MT, CACNA2D3, DOCK9, TMEM132E, STAG3, CXCR4, SLC12A6, ITGA6, TANC2, GPM6A, MED12, SPTB, SLIT3, TP73, NUP210, FLT3, ADRB2, ANK1, PLAT, CTTNBP2, NMNAT2, SPTAN1, PKIB, BASP1, DYSF, MTMR11, DLK2, POU4F1, GARRE1, L3MBTL4, KIF1A

Column: rna-10-1017-s01.pdf-11-SEH1L
Caption: quantified by flow cytometry, which revealed a 7% increase in proliferation of HEK-miR-155 cells (**Fig. S1**)
Genes (49): WNT10B, TMEM177, EYA2, RPL17, FRAT2, TSKU, NTAQ1, PPID, TMEM145, GTF2E2, EGLN3, ISM2, SNCB, NEIL2, RASGEF1A, SLC25A32, DCTD, RABEPK, MRPS18A, QPRT, LRIF1, ETV5, SRXN1, RRP7A, FGFR4, SLC25A4, OR7D2, NECTIN4, ZNF44, OAF, PRR5L, ZNF85, MAP2K6, RIMS4, SH2D5, HSPD1, RNF139, CTSC, LSM4, WDR77, SLC25A33, CHEK2, TMEM14B, LSM6, TNFRSF10D, SDHAF3, CENPU, LSM12, BOP1

Column: rna-10-1017-s01.pdf-12-CGNL1
Caption: quantified by flow cytometry, which revealed a 7% increase in proliferation of HEK-miR-155 cells (**Fig. S1**)
Genes (16): BEND5, ZNF536, TM6SF2, CHSY3, DOP1A, ITGA7, TSLP, SLAIN1, SLC13A4, HEATR5B, ABCA3, HOXB3, DTX1, OPHN1, SLFN5, NMI

Column: rna-10-1017-s01.pdf-12-BEND4
Caption: quantified by flow cytometry, which revealed a 7% increase in proliferation of HEK-miR-155 cells (**Fig. S1**)
Genes (16): PRDX4, DFFA, COL14A1, SPRED2, TBC1D31, PNO1, GPATCH4, TSHZ3, ISCA1, NALF2, CENPV, POP1, TOP1MT, NOP16, IKBKE, METTL5

Column: rna-10-1017-s01.pdf-13-NME5
Caption: quantified by flow cytometry, which revealed a 7% increase in proliferation of HEK-miR-155 cells (**Fig. S1**)
Genes (32): CBLB, MTCL2, BRME1, PLCL1, GOLGA2, CADPS2, SBNO1, CAV1, SLC2A10, FZD10, ABCB4, STAT3, TDRP, SCN8A, PAK3, DMRTA2, TTC28, HERC1, NEK11, MAP6, LRRC57, RALGAPA2, CXorf58, FBN2, CELSR2, GAP43, IGF2R, ANG, IFI27L2, CBX5, SCAPER, PLXNA4

Column: rna-10-1017-s01.pdf-14-RNF175
Caption: quantified by flow cytometry, which revealed a 7% increase in proliferation of HEK-miR-155 cells (**Fig. S1**)
Genes (46): EGR2, YPEL5, ZSWIM8, PPP1R12B, SAMD5, KANK1, KNTC1, ANTXR2, DIAPH3, NTNG1, APBA1, PHIP, DKK3, RASGRP1, PRKCH, GPX3, PLD1, ZNF396, SLC17A5, INSR, DOCK8, MAP2, SZT2, MYO3A, SYTL4, DDAH2, ATF7IP, GOLGB1, PARD3B, AFF3, SERPING1, PGPEP1, SLC46A3, EPSTI1, ABCA5, NMU, SRCAP, NRROS, C2orf72, HERC3, PTPN14, MAP1A, SORT1, LMLN, LTK, HECTD4

Column: rna-10-1017-s01.pdf-15-VGLL2
Caption: quantified by flow cytometry, which revealed a 7% increase in proliferation of HEK-miR-155 cells (**Fig. S1**)
Genes (49): TAP1, CHD7, LBH, BCL6, IQGAP1, DAPK1, COL24A1, BICC1, ARHGAP27, DST, LIG4, GALC, MDGA1, SLC44A5, CYBRD1, TRIB2, SMC4, KDM5A, RIPOR2, GPC5, COLEC12, RFX6, TBC1D5, RNASEL, RIMBP3, EXOC6B, CLSTN3, RAPGEF5, AMOTL2, FRMPD3, SDK1, SLC22A23, RGS7, TKTL1, NCKAP5L, MYO7A, SYNJ1, ARHGAP33, IFITM1, ARHGAP31, SPOCK3, HDX, ARMCX4, ADGRB3, AGTR1, FAM221A, CLSPN, ARL10, TOP2A

Column: rna-10-1017-s01.pdf-16-RIPK1
Caption: quantified by flow cytometry, which revealed a 7% increase in proliferation of HEK-miR-155 cells (**Fig. S1**)
Genes (48): MBD5, EBF4, DNAJC6, ATOSB, BMF, HIF1A, INPP1, CD109, MAGI1, KAT6A, PRKCSH, RNF144B, FBN1, PNPLA8, PLXNA3, ZZEF1, CDKL5, ATP1B2, RAD54L2, FRY, TICRR, MYO5C, PROX1, YWHAG, EFNB3, SYNGAP1, LHX8, TP53BP1, KIF14, TCN2, TAOK1, SCD5, FGF12, NOTCH2, ACVR1C, MON2, DNMBP, CPLANE1, KAT6B, PCDH17, ASH1L, MNMIP1, GARIN5A, CYP1B1, MAN1C1, TFAP2A, CCDC15, TP53INP2

Column: rna-10-1017-s01.pdf-17-GAS2L3
Caption: quantified by flow cytometry, which revealed a 7% increase in proliferation of HEK-miR-155 cells (**Fig. S1**)
Genes (12): HSPA2, VPS13C, GCA, ERC1, AMOTL1, ASAP2, NRP1, NNT, NFAT5, PTPN21, GFRA1, MYH10

Column: rna-10-1017-s01.pdf-18-ENSMBL_ID; rna-10-1017-s01.pdf-18-Gene_ID
Caption: quantified by flow cytometry, which revealed a 7% increase in proliferation of HEK-miR-155 cells (**Fig. S1**)
Genes (47): DHX40, SMAD5, DET1, VAMP3, RAPGEF2, EYA2, SOD1, PHC2, SPRTN, GMCL1, AHRR, USPL1, BBS7, TBC1D14, KDM5B, RAB34, STK38, NKD1, ATP6V1G1, ARRDC2, C3orf18, TRIO, MAP3K10, TRIP13, TRIM32, TSHZ3, EPN1, RGL1, CSNK1G2, PALS1, TSPAN14, ZFP36, LRIF1, MAP3K14, FBXO9, CARD10, DSG2, RCN2, INTS10, PPA2, CNNM1, PNPT1, MARK2, ARVCF, MASTL, JARID2, ZFYVE16

Column: rna-10-1017-s01.pdf-19-ENSG00000144401
Caption: quantified by flow cytometry, which revealed a 7% increase in proliferation of HEK-miR-155 cells (**Fig. S1**)
Genes (48): PSKH1, SPTAN1, CTNND1, PAK2, TCF4, UBE2V2, TCF7L2, RNF166, SLC35F6, BRWD3, FOS, MICB, COL27A1, ARFIP1, TMTC2, TADA2B, GNE, GALT, AGTRAP, BACH1, EIF5A2, EN2, DPY19L1, CDC42EP4, ZNF845, PDK1, ZNF431, IER5, DIPK1A, EID2, TAPT1, CHAF1A, CHST15, ANKFY1, DCK, ATP6V1C1, LRP12, COPS2, ZNF652, FAT3, LCORL, ZNF320, NFIB, BRWD1, ZNF468, TUSC1, CEBPB, LDLRAP1

Column: rna-10-1017-s01.pdf-19-METTL21A
Caption: quantified by flow cytometry, which revealed a 7% increase in proliferation of HEK-miR-155 cells (**Fig. S1**)
Genes (49): SPTAN1, IER5, SLC35F6, NFIB, CHAF1A, PAK2, ATP6V1C1, LCORL, CTNND1, TAPT1, ZNF431, BRWD3, TCF7L2, COL27A1, LRP12, DCK, AGTRAP, TCF4, TMTC2, BRWD1, RNF166, DUSP14, ARFIP1, GNE, GALT, ANKFY1, CEBPB, TUSC1, ZNF845, PSKH1, MICB, PDK1, LDLRAP1, ZNF468, TADA2B, FAT3, CDC42EP4, UBE2V2, DIPK1A, CHST15, DPY19L1, ZNF652, FOS, ZNF320, COPS2, EIF5A2, BACH1, EID2, EN2
